Paper: PMC7529458 (part 1 of 5)
Source: Rummagene, which extracts columns of genes from supplementary tables. Genes are given as human symbols even where the study used another organism, and not in the table's order.

Column: elife-59885-fig2-data2.xlsx-Clustered_Output-T_Gene_names
Caption: for mass spectrometry using quantitative di-methyl labelling followed by phospho-peptide enrichment (Boersema et al., **2**)  Phospho-proteome data and clustering analysis of mitotic exit triggered using CDK inhibtion
Genes (1843): HERC1, ROR2, CBL, ZNF644, SMARCAD1, CEP43, ARAP1, PPP1R12A, RBMX, QSER1, TRIP4, NOP16, MKI67, SRSF9, TOMM70, LMNB1, CENPF, ABI1, TFIP11, SSX2IP, UBE4B, ACBD6, TRIO, YTHDF1, SARNP, LMO7, TMEM209, MTCL1, ERBIN, MARK1, NOB1, PLA2G4A, MTMR1, OGFR, DCTN1, NONO, TCP1, RAI1, NOP2, ERICH1, OXSR1, ELOA, GLCCI1, EML2, SUGP1, SMPD4, PALS1, DAXX, SMTN, MTRR, IVNS1ABP, STIP1, MRTFB, KPNA2, RFC1, WIPF2, HLA-C, RBM45, VAC14, PIMREG, CLNS1A, SORBS1, MAPRE2, NUMB, SNRNP200, PRPF38A, SAP130, PELP1, CLINT1, PRKDC, EIF2B4, WAC, ABLIM1, NUP50, ASMTL, RANBP2, C19orf47, C2CD2, HSPD1, WDR46, APOA5, MTBP, ZNHIT2, CHEK1, NUDC, CPSF4, NFKB1, NSRP1, FLII, CAPG, NOPCHAP1, JPT1, PTBP1, L1CAM, TCERG1, C9orf40, VPS37A, MYO9B, ARHGAP35, ZC3H11A, ARID1A, PPM1G, RPAP1, DDI2, TRIM28, PLEC, DCK, SLTM, EIF3H, ZNF687, AFF4, BCR, SPIN1, DTD1, TSC2, SETD1A, TOM1L1, CLASRP, EPS8L2, PBRM1, PACSIN3, DTX3L, WDCP, ZKSCAN1, ENO1, POP1, PABPC1, CC2D1A, SEC31A, MARF1, GTPBP1, NGRN, FOXC2, PAXBP1, HP1BP3, CREM, FKBP3, ANLN, MAD1L1, ZMYM3, FXR2, HNRNPC, RACGAP1, ARHGEF1, KRI1, NUSAP1, KDM3B, GCFC2, KIAA1671, MED13, NSD2, LAS1L, EIF4G2, POLD2, MLF2, DR1, DENR, PALMD, NVL, PPP1R35, RAP1GAP2, FOXC1, SPAG5, MACIR, NCOA7, AFG2A, NAP1L4, ZNF830, SLC30A1, BAZ1B, MTMR6, C9orf78, MSL1, UPF3B, TACC3, NKTR, ANKRD13C, MLKL, RPL32, NDE1, MYO18A, ATF7IP, RAB31, AUP1, DNMBP, ZCCHC7, TOPBP1, PRPF38B, MASTL, HNRNPUL1, VIRMA, RPS6KA1, LUC7L2, PIAS1, SNRPA1, DDX42, KNL1, TBC1D5, ALDOA, PBK, PGAM1, CTR9, PRCC, SNAP23, BABAM1, RAB11FIP1, EIF4EBP1, FNBP4, NBEAL2, PRIM2, ARPC1B, TCOF1, RBMX2, UBXN7, BRAF, MARCKSL1, OTUD5, ZCCHC8, SNIP1, DNAJA1, LRRC40, DDX21, FRYL, NECTIN2, ELAVL2, SPAG9, UNC13B, PYCR2, MLLT3, THOC2, TAPT1, CRTC3, FASN, TRIM33, PXN, OAS3, GTF2I, DHX29, KIF21A, CUX1, PCYT1A, VIM, APIP, RB1CC1, SCAF11, FKBP5, PHF14, CTDSPL2, HNRNPA1, PKN1, PLIN3, IWS1, CHAMP1, DNAJC21, CCNK, MITF, LYN, UBAP2L, LYSMD1, UCKL1, TNIP1, GCN1, NPM1, PLCG1, SKA3, CD83, DUS3L, NFKBIE, EPS15, CDC27, UNG, XRCC1, CBX3, VAV2, TAF9, ELP1, PPA2, SART1, GIGYF2, FOXO3, PRKAR1B, GAS2L3, RAPH1, COPS8, EPS15L1, DBNL, AJUBA, NUP88, LAMTOR1, SLAIN2, DDX41, RAD18, NUP188, PRRC2C, FNBP1L, IQCE, RPP30, PHF6, SLC35F6, LEMD3, ZMYND8, NR2C2, RSF1, SLCO4A1, GFPT1, TOP2A, CHLSN, CAMSAP3, QRICH1, RPS27, NDC1, UBA1, KLHDC4, SCD, MTA1, ACAP2, FBXO28, VCPIP1, MTDH, UTP3, IGF2BP2, CUL4B, ARFIP1, EHD2, FAM174C, ESPL1, MAGED2, ZBTB7A, DDX1, RALY, PKP3, H1-10, KDM1B, PA2G4, APEH, PTPN9, SNX4, AARS1, RBBP7, SNUPN, BASP1, IMPDH2, HCFC1, KMT2D, ESYT2, RB1, SCAP, HELZ2, KHSRP, TMEM41B, TRIM3, HEATR5B, TBCC, SH3BP5L, CARMIL1, FOSL2, GBF1, MAP2K2, EXOSC1, MAP4, APC, USP47, SAFB2, DDX39A, RRP8, TKT, CCNL1, SPAG7, NIPBL, ZMYM4, NUCKS1, SLC38A7, TOR1AIP2, DCLRE1A, EDC4, KIF11, BRD4, SH3KBP1, LASP1, EHBP1, ERMP1, MPG, CDK12, NUMA1, SEC14L1, ITPRID2, CFI, SRSF2, WRNIP1, BAZ1A, NAF1, BIN1, AKAP8L, SLC43A3, ANKRD17, ZNF609, ANKS1A, NCBP1, EMG1, MYPN, TJAP1, HECTD1, PARP1, NES, CTU1, INTS10, BAZ2A, GTF2F1, RBM14, NCOR2, IFIT3, PSMA4, BAD, PHF12, HTT, SENP3, TSSC4, HMG20A, UBA3, BCL9, EPRS1, NUP160, BRAP, GNL3L, ZRANB2, ADAM9, NAP1L1, MLLT10, CIP2A, ACSS2, HEATR9, SLC45A4, CIZ1, WAPL, ADD3, HMCES, NUP210, UTP14A, CAV2, ZC3H4, ATRIP, TNS1, YAP1, DAGLB, MED24, RBM12B, ERCC6, MOSPD2, SF1, CSNK2B, ARHGEF5, TCF3, PIEZO1, ALKBH5, WDR74, HAUS8, ZBTB21, TBC1D15, MAP4K4, PRR12, GOLGA3, MAP2K3, EGLN1, ZMIZ2, PODXL, CDC23, SUPT16H, TPD52L2, FIP1L1, SIPA1, LARP1, TRRAP, ERCC5, IKBKB, YY1, LYAR, TSNAX, AP3B1, ASAP2, SORBS3, ATXN2L, UBE2O, SRSF1, SETD2, INPP5F, HMGCS1, GOLGA4, AKAP13, SUV39H1, MRGBP, SOX13, SHARPIN, TP53BP1, RILPL1, PHLDA2, WDR70, ATG9A, SMC4, WASF2, NUP42, ANAPC7, SLX9, KIAA1143, ITPR3, PPP1R3D, KMT5A, UTP11, BAG3, PPIL1, HDAC6, THUMPD1, MYH10, HOXC10, PAICS, ENAH, SDE2, CEP76, C1QBP, CTTNBP2NL, PDLIM5, SZRD1, PFKFB2, VASP, BRD8, ZNF428, CEP72, SASS6, MCM4, YLPM1, PCNP, SPECC1L, PBX2, CASKIN2, DGCR8, UFD1, DOCK5, REEP3, BLTP3A, RBM15B, ZYX, PROSER2, RPS6KB1, RPS2, LIN54, PPP1CB, RYBP, PPP1CA, TAF3, WDR75, BMS1, RPLP2, SSB, NOL3, HNRNPA2B1, FARP1, ATRX, RPS20, MEPCE, SMNDC1, ILF3, UHRF1, ZFR, RECQL, SYNPO, FARSA, CRTC2, MARCKS, RAB3GAP2, CDCA2, WNK1, SLC16A1, TUBA4A, SON, TNPO1, HNRNPUL2, FLYWCH1, CPSF7, DST, GTF3C4, PCDH7, POLA2, KRTCAP2, HIRA, EIF4G3, COPB2, WIZ, WDR43, RHBDF2, ECT2, RBM10, SETX, ARK2N, OCIAD1, MCM3AP, HERC2, KIF20A, MCAM, TOM1, MTMR14, ACIN1, MRTO4, PTPN2, ZFYVE9, MLXIP, BCKDHA, ACTMAP, TRIP13, BUB1B, SIN3A, IRAK1, MED1, PCNT, KIF4A, METTL2B, MPLKIP, ZNF263, BOLA1, WDHD1, ZFYVE16, CDCA8, AFAP1, TEAD3, VCL, KIF23, EXOC7, PPM1H, RBM26, BCKDK, ORC2, ELL, TTLL12, ZNF384, TMEM245, RRP1B, KLC2, LIN37, NEDD4L, USP15, PRMT2IP, RAB12, EML4, ADD1, JUN, ATF2, RECQL5, ZDHHC5, NMD3, DDX20, VAPB, MCM7, EEF1B2, SORBS2, PTS, NIBAN2, KRT18, C1orf52, ATN1, PHLDB1, UBE2J1, MYO1C, DNAJC9, XRN2, PATJ, CFAP36, BNIP2, PHF21A, ZNF512B, NR3C1, RALGAPA1, LIMCH1, RPL23A, BRD3, MRTFA, DLGAP5, NCOA3, SLC20A1, ATXN2, HSPH1, CUEDC2, CEP55, PHLPP1, GPRIN1, DAB2, UTP20, MYO1E, ATP13A3, VGLL4, PWP1, PPP1R13L, TERF2IP, RPTOR, RSL1D1, PAK1IP1, RELCH, INPPL1, DUS2, MFF, RPS6, FKBP15, SEC16A, SLC4A2, USP10, ZNF326, CDK5RAP2, DHX16, ANKHD1, STK10, HOOK3, CTIF, TXLNG, OSTF1, FTSJ1, POU2F1, ADAR, PARD3, USP8, YRDC, ERAL1, ARHGAP5, NCAPH2, SLC35F2, DIS3L2, SPTBN1, ACBD5, CDH10, SPECC1, RBM39, CNNM3, RASAL2, AKIRIN2, NELFE, CPNE3, RBM23, PPP4R2, SPART, DNPH1, CSPP1, CDYL, TOR1AIP1, SRSF8, KIF18B, MISP, ARGLU1, ATP2A2, TXNDC9, INCENP, PARG, MED13L, GAPDH, PHKA2, HELZ, PPIP5K2, HMGA1, SNRNP70, SMARCA2, MYH9, COPA, TAB1, HDGFL2, UBAP2, RPL17, SMAD2, CETN2, PCBP2, CDK16, GOLGB1, ARAF, PPP6R2, EGFR, ATP7A, NCOA2, TGOLN2, SENP6, CAMSAP1, BORCS5, PPID, ASPSCR1, SUZ12, TMCO1, EPB41L1, TRIT1, MSTO1, METAP2, BICC1, ZEB1, PACS1, PPFIBP1, ARHGEF2, ATP2B1, LRRC41, COPG1, THOC5, TFRC, NSUN2, EIF4A3, RBM28, MBD2, PRC1, DCP2, TCF20, ITSN2, USP19, WDR62, MBOAT7, DNAJC2, PDAP1, DSP, PDS5B, SRRM2, SRCAP, BCAR3, RPS3A, TNRC6B, THOC7, FYN, GPN1, ARFGAP2, HNRNPDL, PABPN1, TLE3, EIF3E, AHNAK, FTSJ3, OSBPL3, CDKL2, USP36, PRPF40A, TBX3, TPM4, GPCPD1, SELENOS, PXDC1, PPP4R3A, DYNC1LI1, U2AF2, EHMT2, GRB10, SUN1, SNTB1, SBF1, VDAC1, DICER1, ARHGAP17, TFG, PARN, MYO5B, NRDC, NECAP2, ARHGAP11A, NAA10, ZNF629, RPRD1B, WWTR1, DYNC1H1, DNMT1, KIFC1, MIER1, RBM5, PNKP, ARHGEF16, BSG, ZFYVE19, USP9X, ORC1, COBLL1, MAP3K1, GAPVD1, GPRC5A, PDCD2L, R3HDM1, RAF1, DIDO1, ZNF335, FMNL2, RBBP6, CCNL2, TERF2, RBM8A, CLASP2, ZNF217, HYCC1, NEXN, BLOC1S3, EIF6, IPO5, PCBP1, KATNA1, TRIP10, SCFD1, DIAPH3, DPM1, NFXL1, AKAP1, RPL4, TRIOBP, PLEKHG3, TBC1D10A, BCL2L13, EZH2, SEC24C, HTATSF1, SAFB, PI4KB, GPKOW, HACD3, EYA3, MCMBP, CHAF1B, INSRR, SMG7, STAM, SGTA, CCDC124, WDR47, NF1, TOP2B, APPL1, NPDC1, MPZL1, IRF2BP2, CLTA, EHD1, SLK, TSEN54, SLC4A1AP, NUP93, ZNF592, NCAPH, TROAP, RPS3, CDC42EP1, USP1, CEP350, TAOK1, KLC1, RPL24, SPEN, PAK4, XPC, TK1, SVIL, CDC42BPA, BYSL, ACTL8, GPATCH8, MINK1, ZC3H18, BORCS6, MTA3, PTK2, FGD1, TAF15, AEBP2, CCDC93, BRWD1, ITPK1, GTF3C3, TRIM24, YES1, DMXL1, PSMD2, BCOR, AHCTF1, RMI1, ATG16L1, EAPP, OTUD4, MARK3, PABIR1, MFSD6, NFS1, CELF1, KMT2C, MGRN1, AGFG1, PRP4K, GPALPP1, NUP133, GCC2, UBE2S, RPL27A, NOP14, KPNA4, VAT1, CAMSAP2, ANAPC2, PLK1, CORO7, CDV3, CNOT12, TIAL1, REPIN1, CDC42EP4, PIN1, ARID1B, NEK9, PHAX, PHF2, LRBA, BZW1, PPHLN1, OSBP, ESYT1, DDX51, MID1, ANXA1, CAD, TTK, MYBBP1A, CCAR1, PGM1, NAV2, RBM4B, SART3, BTF3, KDM5C, TRIM56, HDGF, POLR1G, TMEM115, RIC8B, PTPRK, PSMA1, COMMD10, ASPM, UIMC1, PUS3, PSMD1, BCL9L, DNAAF2, TASOR, EIF3B, SAP30BP, PPFIA1, HELLS, USP24, SNX2, CCDC86, PCF11, BET1L, TJP1, PGRMC1, ARHGAP4, RPS14, ZDHHC20, EIF2A, BUB1, OGA, RAB11FIP5, MFAP1, NUP214, MORC2, HNRNPD, GRK2, ZC3H8, CHD4, DENND5B, USP16, RAVER1, UBTF, KPNA3, CTTN, SRF, STRBP, SKIC2, MICALL1, TRPS1, EEF2, DTL, ACTL6A, RPL19, ATXN1L, ANTXR1, PGRMC2, WDR26, RAB20, NADK, EYA4, NCAPG, PBXIP1, SURF2, HAUS6, RBM4, VPS26A, RPL12, SLC35B2, DSN1, SRPK2, RRBP1, C2CD5, TTC7A, SFPQ, RNF214, HJURP, LARP7, BLM, USP20, SNW1, DHX32, SREK1IP1, STMN1, EIF2S2, HDLBP, CDS2, RNF40, FHOD1, TNS3, TRIM32, LRRFIP1, IARS1, PEX19, PSMB10, RBM15, SRPK1, TUT7, ITPR2, BOD1L1, WASHC5, TRAM1, BRAT1, RIOX1, LRCH3, CCDC6, HADHA, ZZEF1, YTHDC1, SURF6, JUNB, PLAA, YEATS2, TMX2, BAIAP2L1, ZNHIT6, PTPN23, PRRC2A, PHACTR4, ARHGAP32, SF3B1, DEK, CLCC1, HNRNPH1, ARPC5L, UBXN2B, AKT1, EIF3J, TIMELESS, TXLNA, TSC1, RNF113A, CXADR, PYM1, EFHD2, MAP7D3, ERC1, MEA1, RAMAC, CDK13, RMDN3, MCRIP2, ABL2, EIF3F, RPL22L1, RING1, PPP1R18, CAAP1, SSRP1, HUWE1, SRRM1, GPHN, KTN1, PNISR, COPS3, NSFL1C, SRGAP1, SUGT1, NEMP1, VPS26B, MTFR2, C1orf198, NCOR1, THRAP3, DENND4C, RRP7A, CBX5, NBN, UBE3B, SMARCC2, TRMT1, PCM1, TUT4, KPNB1, PRKCA, ABCB1, CANX, YWHAE, PRKCD, SACK1H, COIL, MSH6, PFKP, MPRIP, ASAP1, PAXX, AMOTL1, RREB1, FUBP1, CD2BP2, BAG6, CTNND1, UBR1, ZNF579, NFX1, STAMBPL1, CLUH, CAV1, RRAS2, SLC12A6, RPS6KA3, MMS19, STAT5A, RAD51AP1, CIT, ARID4B, NAA30, WRAP53, STK3, AKAP8, EEF1AKMT2, LARP4, SLC12A4, ZC3H14, MCC, SRSF11, SERBP1, TAF7, CREBBP, NEDD1, PDXDC1, MDN1, CNOT3, RABGEF1, XRCC6, SUPT5H, NCK1, PHIP, EPPK1, HDAC7, TOE1, DBN1, PDCD4, PALLD, SYAP1, CHD3, ANAPC1, FLNA, BAG1, SLC39A10, HNRNPK, PLS3, NIFK, DDA1, PSEN1, CHD1, WBP11, IL1RAP, RBM7, RPL29, C15orf40, AATF, NMT1, SHTN1, EP300, RBM25, RAI14, CCNB2, LMNB2, WDR4, CENPC, STX16, TJP2, SLMAP, NCAPD2, MOCS2, TOP1, CBX8, SYMPK, OSBPL10, ESF1, DNTTIP2, ATF7, SLC6A9, HEBP2, EIF4G1, RBM6, NHERF1, MED26, ZMPSTE24, ABCA7, GLG1, HNRNPM, HPS5, DUT, ARHGAP1, ASXL2, RANBP9, EEF1D, FERMT2, SORT1, TCEA1, ERCC6L, PPP6R3, LARP4B, MAP3K2, ARFGEF2, UNC45A, SNX30, IQGAP1, ATF1, POLD3, ABCF1, KMT2A, NSMCE3, FLNB, MAP7, NOL6, WASHC2C, PABIR2, TAF10, AURKA, DCAF1, CHCHD3, FAM193A, SLC4A7, POLDIP3, ALYREF, RANBP3, GPI, TANC2, WRN, CREB3L2, SNAPIN, TARS1, NUDT9, GORASP2, DKC1, STAU2, SCAMP3, VRK2, SMARCA5, RER1, TAGLN2, CEP170, PUM1, HNRNPA3, ZC3HC1, RRM2, CLIP1, RBSN, MDC1, DDX3X, SGO2, SP100, NUFIP2, NOL8, GTF3C2, PKN2, C1orf35, HNRNPAB, LUZP1, USP6NL, SUB1, NAPRT, OSBPL8, FOXA1, FMNL1, PEBP1, USP7, EHBP1L1, RNF31, CARHSP1, SNRPC, MICAL3, OSBPL11, SRFBP1, LMNA, PTPN12, TEPSIN, NHSL3, LSM14A, ZNF280C, DYNC1I2, PPP1R10, MXRA7, LIG3, PEA15, BCLAF1, BACC1, ARFGAP1, SLC46A1, SLC3A2, NCAPD3, INTS13, NEFH, HBS1L, PHF3, PPAN, CSRP1, HEXIM2, DDB2, GRAMD1B, HIVEP1, CFAP92, CDC6, SCAMP1, HMMR, FOXK1, ZC3HAV1, C2CD2L, CLASP1, NASP, CSNK1E, PSIP1, GPS1, DNAJC5, EXOSC9, ZBTB40, SH3PXD2B, CHAF1A, EPB41L2, MCM6, AVEN, BCAR1, TMPO, SF3A1, NAV1, LRWD1, NUP153, MGA, NFYA, HOOK1, CEP97, RNF213, STX10, SH3PXD2A, NAT10, PDS5A, CDT1, XPO1, CALD1, ADCY9, STX4, DNTTIP1, TOX4, PHC3, TRIP11, DIAPH1, MAPK1IP1L, PAPOLG, PKP4, PRR11, KIF13A, XRN1, ABRAXAS2, RARS1, TRAFD1, TRIM47, USP28, TEX2, WDR44, ZNF622, ZKSCAN8, CENPH, HDAC1, MAP1S, PTRH2, STRN, FANCI, MAPRE3, STUB1, RPA1, PPP2R5D, BBX, SIN3B, GATAD2B, GYS1, CIC, VPS50, VSIR, GSS, ARPP19, PKM, TACC2, CRYBG3, PPA1, MYCBP2, TPR, ORC3, TLE4, NELFA, RPS6KC1, GPRC5C, STRIP1, PHRF1, SMARCAL1, REEP5, MIDEAS, LIMA1, TSC22D4, MAP3K20, EDC3, LIG1, NEMF, U2SURP, BTAF1, NFAT5, EIF5, YWHAG, CCDC97, LEO1, LMF2, DOCK7, FOXP4, MADD, EIF5B, KITLG, EIF4ENIF1, KDM2A, RAB30, ROCK2, SPATS2L, TDRKH, RERE, PNPLA6, LGALSL, AMBRA1, GTSE1, CASC3, ARID2, PIKFYVE, VDAC2, PDLIM2, BLOC1S1, WDR7, ERBB2, IGF2R, PARP4, ZNF318, CTNNBL1, CAST, NUCLEOLIN, MARK2, MATR3, IRF2BP1, NOP58, ZC2HC1A, METTL16, CXCR4, HMGXB4, RPRD2, ICE1, LPP, MTX3, SMN1, ARHGAP21, RETREG3, TRIM25, DCTN2, EPN1, RBM33, SRA1, ADNP, SYNE2, NUP107, TBC1D13, MAP2K5, PIK3C2A, TEX10, BPTF, BRIX1, TLN1, SCAF1, PSMA5, RTF1, TAB3, PI4K2A, MAPRE1, PPP1R14B, SCML2, TAOK3, UBR5, ARHGEF12, TPX2, NUP155, DNM1L, SETDB1, ANKZF1, GOLGA2, TWF1, SNTB2, MEF2D, RIC8A, NUP35, EMD, RELB, MAPK8, WDR11, UBR4, LIFR, PRKAB1, NUFIP1, BRD2, EAF1, EIF4H, MICALL2, TMF1, CHD8, TNRC18, RPL18, TMX1, RAB8A, MAP3K21, PPME1, BEGAIN, EVL, NFKB2, IGF2BP1, AAK1, SND1, ANKRD39, ZNF106, TFE3, CTDP1, SMARCA4, ARHGEF18, CSTF2, ABI2, SF3B3, CDK1, PLCL2, PDLIM1, PAPOLA, NOLC1, YJU2, HMGN1, KLC4, DMD, WWC1, SCRIB, PUF60, DDX39B, MPHOSPH8, ABTB2, RNH1, DENND1A, EIF3G, SLC1A5, MCM2, NFIC, SYNJ1, PGK1, CCDC88A, CIRBP, SEC23IP, FCHO2, SCYL2, PRPF3, SAMD1, PIEZO2, DIP2B, ILRUN, RANBP1, HMOX1, TANK, RIF1, NOC3L, SMG8, TPI1, APBB2, HNRNPL, CTPS1, IRS2, PDE4D, DOT1L, FNDC3B, IRF2BPL, KIF22, PHLDB2, XPO4, KIDINS220, HSPB1, ZMYM2, ZNF148, POLE, COBL, CAVIN2, SMARCD2, CKAP2, POLA1, EXOC4, MYADM, MIOS, TPMT, SMARCE1, ZNF639, ACLY, RBMS2, PRRC2B, PTPN1, MOV10, SLC9A1, TICRR, PSRC1, DNAJC1, HIP1, RAB3IL1, RPUSD2, CIAPIN1, SLC16A3, STAT5B, SLC7A5, TFDP1, PHF8, LSM14B, CCDC186, C12orf43, AHDC1, FLYWCH2, CHMP2B, DLGAP4, PYCR1, TTF2, MED12, RMP64, JMY, PALM, TAX1BP3, BAIAP2, OXCT1, POGZ, MED9, RALBP1, GDA, YBX1, NOP56, FLVCR1, EBAG9, SIRT1, IBTK, CWC25, SGPP1, AKAP17A, DDX5, DPYSL2, DMAP1, PRKAA2, ARHGEF10, WTAP, PHGDH, INTS12, NME1, UHRF2, ARFGAP3, ICAM1, SLC2A1, MACROH2A1, PARP10, NOSIP, KIF2C, SRSF6, MAP7D1, RIOK1, ARL6IP6, HIRIP3, ANKLE2, GTF3C1, HSPA4, BRD7, HDAC2, AIF1L, TAF2, GSE1, KAT8, PODXL2, RBM17, CD44, FOXK2, MYG1, FKBP1A, TTC33, MACF1, SET, FAM76B, MTMR12, AGPS, NUP58, MKRN2, MIA3, RSRC2, SUPT6H, NUP98, STIM1, TRIM29, DDX46, RCOR1, EHD4, ROCK1, ZNF638, HSPBP1, DCUN1D5, TOPORS, ABL1, GATAD2A, SRGAP2, ACACA, SYNRG, SQSTM1, CPSF6, CASP2, TANC1, MTSS2, AGGF1, PRKAR1A, DYNC1LI2, PRKAR2A, ZFC3H1, PNN, ZC3H13, RAB1A, HGH1, SAR1A, G3BP1, ARHGAP12, SKP2, CDCA3, EIF4B, PAK2, DCP1A, GIT1, DDX50, SCAF8, CARS1, SLU7, KTI12
